Paper: PMC5424804
Gene lists read by software from the paper's tables and supplementary files (Rummagene). Names were converted to human gene symbols, whatever the organism studied; row order is not kept.

Column: kidp-01-01-10924068.nxml--Protein
Caption: intrinsic flexibility appear to be critical in an ever increasing number of biological systems (**Table 1**)  Table 1. Hydrogel-forming proteinsNCKWASPnephrinNF-HNsp-1FUShnRNP-A1integrin-binding proteinaverage
Genes (6): FUS, HNRNPA1, NCK1, NEFH, NPHS1, WAS
